Gene lists read by software from the paper's tables and supplementary files (Rummagene). Names were converted to human gene symbols, whatever the organism studied; row order is not kept.

Genes (10): BIRC5 BUB1B CCNB2 CDC20 FOXM1 KIF11 KIF4A RRM2 TOP2A TYMS
Column: 13048_2020_613_MOESM8_ESM.docx-0-Name
Caption: identified as the hub genes for OC by applying the cytoHubba plugin (Additional file **8**)  Additional file 8: Top 10 hub genes in the PPI network ranked by the degree method

Genes (9): BIRC5 BUB1B CCNB2 FOXM1 KIF11 KIF4A RRM2 TOP2A TYMS
Column: 13048_2020_613_MOESM14_ESM.docx-0-Genes
Caption: genes that most miRNAs would target (Fig. 8), followed by BIRC5 (degree score = **14**)  Additional file 14: The respective miRNAs targeting the 10 hub genes

Paper: PMC6986075
